Paper: PMC12881209
Gene lists read by software from the paper's tables and supplementary files (Rummagene). Names were converted to human gene symbols, whatever the organism studied; row order is not kept.

Column: CGE-109-458.nxml-TABLE_1-Panel_of_diagnosis_genes_sequenced
Genes (19): APC, ATM, BAP1, BMPR1A, BRCA1, BRCA2, BRIP1, CDH1, CDKN2A, CHEK2, EPCAM, FLCN, MAX, MEN1, MLH1, MSH2, MSH6, MUTYH, NBN

Column: CGE-109-458.nxml-TABLE_1-Unnamed_2
Genes (19): NF2, PALB2, PMS2, POLD1, POLE, PTEN, RAD51C, RAD51D, RET, SDHA, SDHAF2, SDHB, SDHC, SDHD, SMAD4, STK11, TMEM127, TP53, VHL
